Gene lists read by software from the paper's tables and supplementary files (Rummagene). Names were converted to human gene symbols, whatever the organism studied; row order is not kept.

Genes (9): CCND1 CD24 CDKN1A CSF2 FLI1 FOXM1 MYC NUPR1 TP53
Column: 13073_2015_Article_150.nxml--Unnamed_0
Caption: half chiefly in RNA processes. Ingenuity® predicted that nine upstream transcriptional regulators were activated (TP5**3**)  Upstream regulator analysis of the resistant compared to the sensitive cell linesFOXM1TP53FLI1MYCCD24NUPR1CDKN1ACSF2CCND1

Genes (37): B2M BMPR2 CAPN3 CCNG2 CDKN3 CNR1 COL10A1 EGLN1 FRK GAPDH GTPBP4 GUSB HILPDA INSIG2 ITGAX ITPR2 JAM2 KDM3A MBD5 MRTO4 NOLC1 NOP16 OAT PIK3R6 PPME1 PSAT1 RFX3 RPL13A SESN3 SLC41A1 SLC7A5 TIMM44 TNFRSF10D TRIP11 ZNF160 ZNF292 ZNF404
Column: 13073_2015_150_MOESM1_ESM.docx-0-Symbol

Genes (185): AAR2 ADCY3 AFTPH AGL AKAP9 ALDH6A1 ANKHD1 ANKRA2 ANKRD26 ANKRD40 APAF1 ARB2A ARHGDIA ATF2 ATG16L2 ATM ATRX BMPR2 BRIX1 BRWD1 BUD23 BUD31 C17orf75 C6orf136 CAPN3 CCDC43 CCNG2 CDC25A CDHR4 CDKN3 CENPA CFAP70 CHD9 CLPP CNR1 COPA DCLRE1B DCTPP1 DDB2 DDX21 DDX39A DHRS1 EGLN1 EIF3B EMC7 EMC8 FADD FAM229B FGGY FTH1 GANC GCC2 GCK GEMIN4 GINS3 GJB2 GOT1 GPATCH4 GRK6 GRWD1 GTPBP4 HAUS2 HBEGF HELZ HILPDA HIRA HNRNPAB HS6ST1 IER3IP1 INSIG2 IRAK1 ITPR2 KDM2A KDM3A KDM4C LRBA LRRC59 MAK16 MANBA MARS2 MAT2A MBD5 METTL2A MRPS12 MRTO4 NARS1 NBAS NDUFAF4 NLK NOL10 NOLC1 NOP16 NOP58 NXT1 OGA PHF3 PHF6 PIK3R6 PKMYT1 PLAA PLK1 PMM2 POLK POLR3C POP7 PPIF PPME1 PPP1R3B PPP2R2C PPP6C PPRC1 PROSER1 PROX2 PSAT1 PSME3 PSPC1 QTRT2 RAD52 RAE1 RALA RBM42 RBM6 RFC3 RFX3 RLF RMDN3 RNPS1 RRP9 RSRP1 SAMTOR SAR1A SCAPER SCO1 SEC31B SEH1L SENP8 SETD5 SF3B1 SFPQ SLBP SLC25A36 SLC35A1 SLC7A5 SNAP29 SNRPB SNRPB2 SP2 SPATS2 SPG11 STRBP SUPV3L1 TACO1 TARS1 TBC1D22A TBC1D5 TBL3 TEX10 TEX30 TIGD5 TIMM22 TIMM44 TMEM131 TMEM50A TOMM40 TRIP11 TRMT10C TROAP TXNRD1 UBE2C UBIAD1 USP14 UTP15 VGLL4 VPS13B VPS13C YARS1 YRDC ZFP92 ZNF160 ZNF292 ZNF35 ZNF395 ZNF404 ZNF638 ZNF654
Column: 13073_2015_150_MOESM1_ESM.docx-2-Symbol

Genes (34): BMPR2 CAPN3 CCNG2 CDKN3 CNR1 COL10A1 EGLN1 FRK GTPBP4 HILPDA INSIG2 ITGAX ITPR2 JAM2 KDM3A MBD5 MRTO4 NOLC1 NOP16 OAT PIK3R6 PPME1 PSAT1 RFX3 SAMTOR SESN3 SLC41A1 SLC7A5 TIMM44 TNFRSF10D TRIP11 ZNF160 ZNF292 ZNF404
Column: 13073_2015_150_MOESM1_ESM.docx-3-Symbol

Paper: PMC4443628
